Paper: PMC3762939
Source: Rummagene, which extracts columns of genes from supplementary tables. Genes are given as human symbols even where the study used another organism, and not in the table's order.

Column: v1.xml-Table_2-Unnamed_0
Genes (38): HBD, PROC, ENPP2, ICAM1, IGF2, C7, C3, FN1, FGA, CD5L, B2M, FGB, DEFA3, C2, ITIH4, HGFAC, RBP4, HPX, F2, EFEMP1, FCGBP, ITIH3, CD44, LCP1, VWF, IGFBP3, F5, FCGR3A, LILRA3, APCS, QSOX1, SERPINA11, VCAM1, SERPINF1, SERPING1, LUM, LGALS3BP, C5
